Paper: PMC10320295 (part 3 of 4)
Source: Rummagene, which extracts columns of genes from supplementary tables. Genes are given as human symbols even where the study used another organism, and not in the table's order.

Column: Table_1.xlsx-Supplementary_Table_5-Unnamed_12
Caption: After removing the duplicate genes, a total of 670 potential genes (FDR < 0.05, **Supplementary Table 1**)  Click here for additional data file
Genes (1025): ABCA1, ABCA6, ABCA8, ABCC4, ABCC8, ABCD2, ABCG4, ABHD8, ABI3BP, ABLIM2, ABTB3, ACOT7, ACTL6B, ACTR3B, ADAM11, ADAM23, ADAMTSL3, ADCY1, ADD2, ADGRB1, ADGRL2, ADRA1B, ADRA1D, AEBP1, AFF2, AGAP2, AGBL4, AHNAK, AHNAK2, AKAP5, AMIGO1, AMPH, ANGPT1, ANK1, ANKRD18A, ANKRD20A1, ANKRD30BL, ANKRD34C, ANKRD37, ANKS1B, ANO3, ANO6, ANTXR1, ANXA1, ANXA2, AP1S1, AP3B2, APLNR, APOC1, AQP1, ARHGAP20, ARHGAP44, ARHGDIG, ARHGEF9, ARK2C, ARMC3, ARPP21, ARRDC4, ASAH2, ASAH2B, ASIC2, ASPHD2, ATCAY, ATF3, ATP1A3, ATP2B1, ATP2B2, ATP2B3, ATP6V1A, ATP6V1G2, ATP8A2, ATRNL1, ATXN7L3, AZGP1, B3GALT1, B3GAT2, B3GNT5, B4GALNT1, B4GALT6, BAG3, BAMBI, BASP1, BCAT1, BCL11A, BEX1, BEX5, BNC2, BRINP1, BRINP2, BSCL2, BSN, BUB1B-PAK6, C11orf87, C1QL3, C1QTNF4, C1orf115, C1orf87, C2orf80, C3, C3AR1, C3orf80, C4A, C4B, C4orf50, C8orf34, CA10, CA2, CABLES1, CABP1, CACNA1A, CACNA1B, CACNA1C, CACNA1D, CACNA1E, CACNA1G, CACNA1I, CACNA2D2, CACNA2D3, CACNB1, CACNB2, CACNB3, CACNB4, CACNG2, CACNG3, CADM3, CADPS, CADPS2, CALB1, CALB2, CALM3, CALY, CAMK1G, CAMK2A, CAMK2B, CAMK4, CAMKK1, CAMKK2, CAMKV, CAMSAP3, CAMTA1, CAP2, CAPS, CARTPT, CASKIN1, CASP1, CBLN2, CBLN4, CCDC190, CCDC3, CCDC81, CCKBR, CCL2, CCN1, CCSER1, CD109, CD180, CD24, CD37, CD44, CD68, CD74, CD84, CD99, CDCA7L, CDH10, CDH12, CDH13, CDH18, CDH7, CDH8, CDH9, CDK14, CDK5, CDK5R1, CDK5R2, CDS1, CELF3, CELF4, CELF5, CEND1, CEP170B, CFAP107, CFAP126, CFAP144, CFAP157, CFAP276, CFAP43, CFAP47, CFAP54, CFI, CGREF1, CH25H, CHD5, CHGA, CHGB, CHN1, CHRM1, CHRM2, CHRM3, CHRNA2, CHRNB2, CHST1, CHSY3, CIMAP3, CISD1, CIT, CKMT1A, CKMT1B, CLCA4, CLSTN2, CLSTN3, CLVS1, CLVS2, CMTM3, CNIH2, CNIH3, CNKSR2, CNNM1, CNR1, CNTN4, CNTN5, CNTN6, CNTNAP1, CNTNAP2, CNTNAP5, CORO6, CP, CPA2, CPAMD8, CPLX1, CPLX2, CPNE4, CPNE5, CPNE7, CPNE9, CPQ, CRACDL, CREG2, CRISPLD1, CRYM, CSF1, CSMD1, CSMD3, CSRNP3, CTSH, CTXN1, CTXN3, CX3CL1, CXCL14, CXCR4, CYBRD1, CYFIP2, CYP46A1, CYP4F12, CYP4X1, CYRIA, DAGLA, DCX, DDN, DDR2, DGKB, DGKI, DHRS11, DIRAS1, DIRAS2, DISP2, DLG3, DLG4, DLGAP1, DLGAP2, DLGAP3, DMTN, DMXL2, DNAH11, DNAH14, DNAH9, DNAI3, DNAJB1, DNM1, DOC2A, DOK6, DPF1, DPP6, DRC1, DRD5, DRP2, DTHD1, DUSP1, DYNLT5, ECM2, ECRG4, EEF1A2, EEIG2, EFHD2, EFNA3, EFNA5, EHD3, ELAPOR1, ELAVL2, ELAVL4, ELMOD1, ELOVL4, EMP1, EMP3, ENC1, ENO2, ENPP6, ENTPD3, ENTREP2, EPB41L4B, EPCIP, EPHA4, EPHA5, EPHA6, EPHA7, EPHB6, EPHX4, ERC2, ERICH3, ESRRG, ETV1, EVI2B, EXPH5, EXTL1, F5, FABP3, FAM153A, FAM163A, FAM163B, FAM171A2, FAM216B, FAM234B, FAM81B, FAR2, FAT3, FAXC, FBLL1, FBXL16, FBXO16, FBXO41, FBXW7, FCGR1A, FCGR2A, FCGR2B, FCGR2C, FGF12, FGF13, FGF14, FGF9, FIP1L1, FLNC, FLRT2, FLRT3, FMN1, FNDC5, FOS, FOXH1, FOXJ1, FRAS1, FRMPD4, FRRS1L, FSTL4, FXYD7, G0S2, GABBR2, GABRA1, GABRA3, GABRA4, GABRA5, GABRB2, GABRB3, GABRD, GABRG2, GABRG3, GAD1, GAD2, GALNT17, GALNT9, GAP43, GBP1, GBP2, GBP3, GCNT4, GDA, GDAP1L1, GEM, GFRA2, GJB6, GLIS3, GLRA2, GLRA3, GLRB, GLS2, GLT1D1, GMPR, GNB5, GNG13, GNG2, GNG3, GOT1, GP1BB, GPC4, GPI, GPNMB, GPR12, GPR158, GPR162, GPR183, GPR22, GPR26, GPR63, GPR83, GPR85, GPRASP1, GRAMD1B, GREM2, GRIA1, GRIA2, GRIK1, GRIK2, GRIK3, GRIN1, GRIN2A, GRIN2B, GRIN3A, GRK3, GRM1, GRM2, GRM5, GRM7, GTF2A1L, GUCY1A2, GUCY1B1, GYG2, HAPLN4, HCN1, HECW1, HLA-DMA, HLA-DMB, HLA-DPA1, HLA-DPB1, HLA-DQA1, HLA-DRA, HLA-DRB1, HLA-DRB3, HLF, HOMER1, HOOK1, HPCA, HPCAL4, HRH3, HS3ST2, HS6ST3, HSPA6, HTR1A, HTR1E, HTR2A, HTR3B, HTR5A, ICA1, ICAM5, ID3, IFI30, IGLON5, IGSF21, IGSF3, IL12RB2, IL1R2, IL34, INA, INO80E, INPP5J, INSYN1, IPCEF1, IQSEC2, IQSEC3, ITGA2, ITGAX, ITPKA, ITPR1, JAKMIP1, JPH3, JPH4, KALRN, KCNA1, KCNA2, KCNA4, KCNAB1, KCNAB2, KCNB1, KCNB2, KCNC1, KCNC2, KCND2, KCNE4, KCNG3, KCNH1, KCNH3, KCNH5, KCNH7, KCNIP1, KCNIP2, KCNIP4, KCNJ3, KCNJ6, KCNK2, KCNK3, KCNK9, KCNN1, KCNQ2, KCNQ3, KCNQ5, KCNS1, KCNS2, KCNT1, KCNV1, KCTD16, KHDRBS2, KIAA0319, KIAA0513, KIAA1549L, KIF3C, KIF5A, KIFC2, KLHL6, KLK7, KRT222, KRTAP5-2, KSR2, L1CAM, LAMB1, LAMP5, LDB2, LHFPL4, LHFPL5, LIMK1, LIN7A, LINGO1, LINGO2, LMO7, LNX1, LONRF2, LPAR4, LPCAT4, LRFN2, LRFN5, LRP2, LRRC4, LRRC7, LRRC9, LRRFIP1, LRRIQ1, LRRN3, LRRTM1, LRRTM4, LRTM2, LTBP1, LTF, LY6E, LY86, LYRM9, MAGEE1, MAL2, MAP2, MAP3K9, MAP7D2, MAPK8IP2, MAS1, MASP1, MAST1, MATN2, MBOAT1, MCF2, MCHR2, MCTP1, MDGA2, MDH1, MEF2C, MEST, MGAT5B, MICAL2, MLIP, MLKL, MLLT11, MMP17, MMP24, MOAP1, MPP7, MPPED1, MPZL2, MRAP2, MRPS6, MS4A6A, MSR1, MTUS2, MUC15, MYH10, MYT1L, NAP1L2, NAP1L5, NAPB, NCALD, NCDN, NCEH1, NCR3LG1, NCS1, NDRG4, NDST3, NECAB2, NECAP1, NEFH, NEFL, NEFM, NEGR1, NELL1, NELL2, NETO1, NETO2, NEURL1, NEUROD1, NEUROD6, NEXMIF, NGEF, NIPAL2, NMNAT2, NOL4, NPTX1, NPTXR, NPY, NPY1R, NPY5R, NR4A1, NR4A2, NREP, NRG1, NRGN, NRIP3, NRN1, NRSN1, NRSN2, NRXN1, NSF, NSG1, NSG2, NT5DC3, NTNG1, NUDT11, NUPR1, NWD2, NYAP2, OCIAD2, OGDHL, OLFM1, OLFM3, OLR1, OPCML, OPRK1, OR14I1, OR1F1, OR2M2, OR2M3, OR2M5, OR2M7, OR7A5, OR7C1, OSBPL10, OXCT1, OXR1, P2RX5, P3H2, PABPC1L2A, PABPC1L2B, PACSIN1, PAK1, PAK3, PAK5, PAK6, PARM1, PARVG, PCDH11X, PCDH11Y, PCDH19, PCDH7, PCDH8, PCLO, PCP4, PCP4L1, PCSK1, PCSK1N, PCSK2, PDE1A, PDE1B, PDE2A, PDE4A, PDE4D, PDIA2, PDP1, PDZD4, PGM2L1, PHF24, PHYHD1, PHYHIP, PI16, PIANP, PID1, PIGZ, PIRT, PITPNM1, PITPNM3, PLCB1, PLCE1, PLCL2, PLEK, PLK2, PLOD2, PLPPR4, PLPPR5, PLXNA4, PNMA2, PNMA3, PNMA6A, PNMA8A, POU6F2, PPFIA3, PPFIA4, PPM1E, PPP1R17, PPP3CA, PPP3R1, PRICKLE1, PRKAR1B, PRKCB, PRKCE, PRKCG, PRKG2, PRMT8, PRRG3, PSD, PSD3, PTCHD4, PTK2B, PTPN3, PTPN5, PTPRN, PTPRN2, PTPRO, PTPRR, PTPRT, PVALB, QPCT, R3HDM1, RAB15, RAB27B, RAB37, RAB3A, RAB3B, RAB3C, RAB6B, RALYL, RAP1GAP, RAP1GAP2, RAPGEF4, RAPGEFL1, RASD2, RASGRP1, RASGRP3, RASL11B, RASSF9, RBFOX1, RBFOX2, RBFOX3, RBP4, REEP1, REEP2, RERG, RGS1, RGS22, RGS4, RGS6, RGS7, RGS7BP, RGS8, RIMBP2, RIMKLA, RIMS1, RIMS2, RIMS3, RIMS4, RIPOR2, RIT2, RNF122, RNF208, ROBO2, ROPN1L, RORB, ROS1, RPH3A, RPS6KA6, RSPH4A, RSPO3, RTN3, RTN4RL1, RTN4RL2, RUNDC3A, RUNDC3B, RXFP1, RYR2, S100A10, SAMD4A, SCAMP5, SCG3, SCG5, SCIN, SCN1A, SCN2A, SCN2B, SCN3A, SCN3B, SCN4B, SCN8A, SCRT1, SEL1L3, SEMA4A, SEMA6B, SERPINA3, SERPINH1, SERPINI2, SERTM1, SEZ6L, SEZ6L2, SFRP2, SGTB, SH3GL2, SHANK1, SHC3, SHISA6, SHISA9, SHISAL1, SIAH3, SIDT1, SLAMF8, SLC12A5, SLC16A14, SLC16A6, SLC16A9, SLC17A6, SLC17A7, SLC1A1, SLC1A2, SLC25A12, SLC25A22, SLC26A8, SLC27A6, SLC29A4, SLC2A13, SLC30A3, SLC32A1, SLC35F1, SLC39A10, SLC44A5, SLC45A4, SLC47A2, SLC4A10, SLC4A3, SLC5A11, SLC5A3, SLC60A1, SLC6A11, SLC6A17, SLC6A7, SLC7A14, SLC7A8, SLC8A1, SLC8A2, SLC9A7, SLIT1, SLIT3, SLITRK3, SLITRK4, SMAP1, SMIM10L2B, SMIM43, SMPD3, SNAP25, SNAP91, SNCB, SNCG, SNRPN, SNTG1, SNX10, SNX32, SORBS2, SORCS1, SORCS3, SPAG17, SPAG6, SPARC, SPATA17, SPHKAP, SPOCK2, SPTBN2, SPTSSB, SRPX, SRPX2, SRRM4, SST, SSTR1, SSTR2, ST18, ST6GAL2, ST6GALNAC2, ST6GALNAC5, ST8SIA3, ST8SIA5, STAC2, STAT4, STEAP2, STK32C, STMN2, STMN3, STON1, STON1-GTF2A1L, STS, STUM, STX1A, STX1B, STXBP1, STXBP5L, SULT4A1, SUSD4, SV2A, SV2B, SV2C, SVOP, SYBU, SYN1, SYN2, SYN3, SYNGR1, SYNGR3, SYNPR, SYP, SYT1, SYT13, SYT16, SYT2, SYT3, SYT4, SYT5, SYT7, SYTL4, TAFA1, TAFA2, TAGLN3, TBC1D30, TBC1D9, TBR1, TEKT1, TENM1, TENM2, TESPA1, TEX9, TGFBR3, TGIF1, THRB, THY1, TJP2, TLCD3B, TLR7, TMEM130, TMEM132D, TMEM35A, TMEM59L, TMEM63C, TMPRSS5, TNC, TNFRSF11B, TOX, TRAF7, TRANK1, TRHDE, TRPC5, TSPAN13, TSPAN6, TSPAN7, TSPAN8, TSPYL1, TTR, TUBA4A, TUBA8, TUBB2A, TUSC3, UCHL1, UFSP2, UNC13A, UNC13C, UNC5A, UNC5D, UNC79, UNC80, VAT1L, VIM, VIPR1, VSNL1, VSTM2A, VSTM2L, VWA3B, VWC2L, WDR38, WDR49, WHR1, WIF1, WNT10B, WSCD2, WWTR1, XKR4, YWHAH, ZCCHC12, ZDHHC22, ZDHHC23, ZMAT4, ZNF385B, ZNF385D, ZNF804A, ZNF804B

Column: Table_1.xlsx-Supplementary_Table_5-Unnamed_13
Caption: After removing the duplicate genes, a total of 670 potential genes (FDR < 0.05, **Supplementary Table 1**)  Click here for additional data file
Genes (47): AQP1, ATP5MG, ATP5MGL, ATP6V1E1, C4A, C4B, CALY, CAP2, CD163, CHCHD3, CX3CR1, DUSP6, EGR1, GAD1, GOLGA8A, GOLGA8B, H4C1, HSPB1, HSPB3, HTR3B, MCHR2, MDH1, NAP1L5, NECAB1, NEUROD6, NREP, NRN1, NUPR1, OCIAD2, PCP4, PCSK1, PRMT8, PVALB, RBM3, RCAN2, RGS4, RPH3A, SLC25A12, SLC7A2, SST, TAC1, TASP1, TESPA1, TMEM14B, YBX3, ZNF761, ZNF765

Column: Table_1.xlsx-Supplementary_Table_5-Unnamed_14
Caption: After removing the duplicate genes, a total of 670 potential genes (FDR < 0.05, **Supplementary Table 1**)  Click here for additional data file
Genes (106): ACTB, ACTG1, ADAMTS6, ADI1, AGT, ALDOA, ATP5IF1, ATP6V0D1, C19orf12, CALCOCO1, CASP2, CD84, CDH1, CDKN2B, CHEK1, CHODL, CITED1, COMMD8, COPRS, CRB3, CRELD1, CTSD, CYCS, DCAF12, DDAH2, DDX21, DDX5, EDC3, EFHD2, ENC1, EPDR1, FMN2, GAL3ST1, GPN3, HERPUD1, HSD3B7, IGLL5, JUNB, KLHL29, KRR1, LAT2, LOXL4, LPCAT3, MMP28, MSH5, NABP2, NDUFS2, NFKBIA, NHEJ1, NIP7, NLN, NOL6, NONO, OTUB1, PCGF6, PFKM, PFN1, PKM, PLEKHA1, PLEKHB2, PPP1CB, PRRT1, PTPN6, PYCR2, RAB33A, RAB7A, RASL11B, RBX1, RDH14, RPA2, RPL19, RPL23, RPL24, RPL31, RPL36A, RPL37A, RPL39L, RPL4, RPL41, RPL5, RPL6, RPS12, RPS13, RPS16, RPS20, RPS25, RPS3A, RPS6, RPS6KB2, SCAP, SLC61A1, SMARCD3, SPINT1, SSNA1, STMN4, SYNE3, TEX264, THRA, TPI1, TPM3, TRIOBP, TUBB, VCAM1, VPS72, WWP2, XRCC6

Column: Table_1.xlsx-Supplementary_Table_5-Unnamed_15
Caption: After removing the duplicate genes, a total of 670 potential genes (FDR < 0.05, **Supplementary Table 1**)  Click here for additional data file
Genes (51): ACTG1, ALDOA, ATP5IF1, CAPZB, CASP2, CIAO2B, CITED1, CNDP2, COMMD8, DDX5, ECE2, ECPAS, EDC3, EFCAB11, ENC1, EPDR1, GAL3ST1, GLI4, GSTZ1, HAUS4, HSD3B7, LOXL4, MARVELD1, MSH5, NABP2, NONO, PFKL, PFKM, PLIN3, PPP1CB, RPL17, RPL19, RPL36A, RPL37A, RPL4, RPS12, RPS13, RPS20, RPS25, RPS28, RPS3A, RTL8C, SH2D4A, SPINT1, TEX264, THRA, VCAM1, WDR25, WWP2, YBX1, ZNF556

Column: Table_1.xlsx-Supplementary_Table_5-Unnamed_16
Caption: After removing the duplicate genes, a total of 670 potential genes (FDR < 0.05, **Supplementary Table 1**)  Click here for additional data file
Genes (54): ACTB, ACTG1, ALDOA, CAP1, CASP2, CDH1, CEBPB, COMMD8, DDX21, DDX5, DDX54, EFHD2, EPDR1, GAL3ST1, GPR108, HEBP2, HERPUD1, HNRNPAB, HPX, LAT2, MSH5, NDUFB10, NLN, NOL6, OTUB1, PCMT1, PPP1CB, PRRT1, RASL11B, RPA2, RPL13, RPL23, RPL24, RPL31, RPL37A, RPL5, RPL6, RPL7A, RPL8, RPL9, RPLP1, RPLP2, RPS13, RPS20, RPS24, RPS25, RPS3A, RPS6KB2, SH2D4A, SMARCD3, SPCS1, THRA, WWP2, ZNF556

Column: Table_1.xlsx-Supplementary_Table_5-Unnamed_18
Caption: After removing the duplicate genes, a total of 670 potential genes (FDR < 0.05, **Supplementary Table 1**)  Click here for additional data file
Genes (2402): AADACL4, ABCA1, ABCA6, ABCA8, ABCB4, ABCC4, ABCC8, ABCD2, ABCG4, ABHD8, ABI3BP, ABL2, ABLIM2, ABTB3, ACAD10, ACE2, ACER2, ACKR1, ACKR3, ACOT7, ACP1, ACSL6, ACTA2, ACTG2, ACTL6B, ACTR3B, ACVRL1, ADAM11, ADAM12, ADAM2, ADAM22, ADAM23, ADAM7, ADAMTS1, ADAMTS12, ADAMTS2, ADAMTS4, ADAMTS9, ADAMTSL1, ADAMTSL3, ADCY1, ADCY5, ADD2, ADGRB1, ADGRE2, ADGRG1, ADGRG6, ADGRL2, ADGRV1, ADIRF, ADM, ADRA1A, ADRA1B, ADRA1D, ADRA2A, ADRA2B, AEBP1, AFF2, AFG2A, AGAP2, AGBL4, AGFG2, AGT, AGTR1, AGTR2, AHNAK, AHNAK2, AIFM3, AKAIN1, AKAP14, AKAP5, AKIRIN1, AKR1C4, AKR7A3, ALDH1L2, ALDOB, ALG1, ALG10, ALG10B, ALKAL2, ALOX15B, ALOX5, ALPL, ALX3, AMBRA1, AMFR, AMIGO1, AMPH, ANGPT1, ANGPTL4, ANHX, ANK1, ANK2, ANKRD1, ANKRD18A, ANKRD20A1, ANKRD30BL, ANKRD34C, ANKRD37, ANKRD45, ANKS1B, ANO3, ANO6, ANP32E, ANPEP, ANTXR1, ANXA1, ANXA2, ANXA4, AP1S1, AP3B2, AP4E1, APLNR, APOA1, APOBEC3G, APOBEC4, APOC1, APOC2, APOLD1, AQP1, AQP9, AR, ARAP2, AREG, ARG1, ARHGAP20, ARHGAP31, ARHGAP44, ARHGAP45, ARHGAP5, ARHGDIG, ARHGEF11, ARHGEF9, ARK2C, ARK2N, ARMC12, ARMC3, ARMC9, ARPC4, ARPC4-TTLL3, ARPP21, ARRB1, ARRDC4, ARSJ, ART3, ASAH2, ASAH2B, ASF1A, ASIC2, ASPHD1, ASPHD2, ATCAY, ATF3, ATP10B, ATP11A, ATP1A3, ATP2B1, ATP2B2, ATP2B3, ATP4B, ATP5MG, ATP5MGL, ATP6AP2, ATP6V0A2, ATP6V1A, ATP6V1C1, ATP6V1C2, ATP6V1E1, ATP6V1G2, ATP8A2, ATR, ATRNL1, ATXN7L3, AVL9, AVPR2, AZGP1, B3GALT1, B3GAT2, B3GNT5, B4GALNT1, B4GALNT2, B4GALNT3, B4GALT6, BACE2, BAG3, BAIAP2L2, BAMBI, BARD1, BASP1, BBOX1, BCAS1, BCAS4, BCAT1, BCL11A, BCL2A1, BCL2L1, BCL3, BCL6, BDKRB2, BEST1, BEST3, BEX1, BEX5, BGN, BICD2, BMP2, BMP5, BNC2, BNIP3, BNIPL, BOD1L2, BPI, BRCA1, BRCA2, BRINP1, BRINP2, BRIP1, BROX, BRSK2, BSCL2, BSN, BTBD8, BTN3A2, BTNL9, BUB1B-PAK6, C11orf24, C11orf87, C11orf96, C14orf39, C16orf89, C1QL3, C1QTNF4, C1QTNF5, C1S, C1orf115, C1orf162, C1orf21, C1orf87, C2, C22orf42, C2CD4B, C2orf80, C3, C3AR1, C3orf80, C4A, C4B, C4orf50, C6orf58, C8orf34, C8orf89, CA10, CA12, CA14, CA2, CABLES1, CABP1, CACNA1A, CACNA1B, CACNA1C, CACNA1D, CACNA1E, CACNA1G, CACNA1I, CACNA2D2, CACNA2D3, CACNB1, CACNB2, CACNB3, CACNB4, CACNG2, CACNG3, CACUL1, CADM2, CADM3, CADPS, CADPS2, CALB1, CALB2, CALCA, CALCOCO2, CALM3, CALML4, CALY, CAMK1G, CAMK2A, CAMK2B, CAMK4, CAMKK1, CAMKK2, CAMKV, CAMSAP3, CAMTA1, CAP2, CAPN14, CAPN9, CAPRIN1, CAPS, CAPSL, CARD16, CARD6, CARMIL1, CARNS1, CARTPT, CASKIN1, CASP1, CASP5, CBLN2, CBLN4, CBR1, CCAR2, CCBE1, CCDC169, CCDC170, CCDC190, CCDC3, CCDC69, CCDC80, CCDC81, CCDC89, CCK, CCKBR, CCL15, CCL2, CCL20, CCL26, CCN1, CCN2, CCNA2, CCNB2, CCND3, CCNG2, CCR2, CCSER1, CCT6B, CD109, CD163, CD180, CD1C, CD200R1, CD24, CD300E, CD300LG, CD36, CD37, CD38, CD3D, CD44, CD58, CD68, CD72, CD74, CD79B, CD80, CD84, CD99, CDC14A, CDC42SE2, CDC50A, CDC50B, CDCA7L, CDH10, CDH12, CDH13, CDH18, CDH7, CDH8, CDH9, CDK14, CDK5, CDK5R1, CDK5R2, CDKAL1, CDKN1C, CDNF, CDS1, CDS2, CEACAM8, CELF3, CELF4, CELF5, CELSR3, CEMP1, CEND1, CEP170B, CERCAM, CFAP107, CFAP126, CFAP144, CFAP157, CFAP206, CFAP276, CFAP43, CFAP47, CFAP53, CFAP54, CFAP57, CFAP61, CFAP91, CFAP95, CFAP96, CFI, CFTR, CGNL1, CGREF1, CH25H, CHCHD3, CHD5, CHERP, CHGA, CHGB, CHML, CHN1, CHODL, CHP2, CHRDL2, CHRM1, CHRM2, CHRM3, CHRNA2, CHRNA3, CHRNA5, CHRNB1, CHRNB2, CHST1, CHST6, CHSY3, CHURC1, CIMAP3, CISD1, CIT, CITED1, CITED2, CKMT1A, CKMT1B, CLCA4, CLEC3A, CLEC3B, CLEC4D, CLEC4E, CLEC4G, CLEC5A, CLEC7A, CLIC5, CLIC6, CLIP1, CLNK, CLRN1, CLSTN2, CLSTN3, CLVS1, CLVS2, CMTM3, CMYA5, CNBD1, CNGA1, CNGB3, CNIH2, CNIH3, CNKSR2, CNNM1, CNOT4, CNR1, CNTLN, CNTN1, CNTN4, CNTN5, CNTN6, CNTNAP1, CNTNAP2, CNTNAP5, COL10A1, COL28A1, COL4A1, COL4A3, COL5A2, COL9A1, COLEC12, COLQ, COMMD9, COMP, COMT, COPS7B, COPS8, COPZ2, CORIN, CORO6, COX6A1, COXFA4L3, CP, CPA2, CPA3, CPA4, CPAMD8, CPLX1, CPLX2, CPLX3, CPNE4, CPNE5, CPNE7, CPNE9, CPQ, CPS1, CPT1A, CPVL, CR1, CRACDL, CREBBP, CREG2, CRHBP, CRISP1, CRISP2, CRISP3, CRISPLD1, CRISPLD2, CRYM, CSF1, CSF2RA, CSF3, CSF3R, CSHL1, CSMD1, CSMD3, CSPG5, CSRNP3, CTSC, CTSG, CTSH, CTSZ, CTXN1, CTXN3, CUL4B, CUX2, CX3CL1, CX3CR1, CXADR, CXCL1, CXCL12, CXCL14, CXCL5, CXCL6, CXCL8, CXCR2, CXCR4, CYBRD1, CYFIP2, CYP27B1, CYP2D6, CYP3A4, CYP3A5, CYP3A7, CYP3A7-CYP3A51P, CYP46A1, CYP4F12, CYP4F2, CYP4F3, CYP4X1, CYRIA, DAGLA, DAOA, DAW1, DCDC2, DCLRE1C, DCSTAMP, DCTN4, DCX, DDAH2, DDN, DDR2, DEDD2, DEFA4, DEFB1, DENND2A, DENND5B, DGKB, DGKH, DGKI, DHRS11, DHRS12, DIMT1, DIO2, DIRAS1, DIRAS2, DISP2, DLG3, DLG4, DLGAP1, DLGAP2, DLGAP3, DLX5, DMP1, DMRT1, DMTN, DMXL2, DNA2, DNAH1, DNAH11, DNAH14, DNAH17, DNAH9, DNAI3, DNAI4, DNAJA4, DNAJB1, DNAJB4, DNAJB8, DNAJC12, DNAJC24, DNALI1, DNM1, DNM2, DOC2A, DOCK2, DOCK8, DOCK9, DOK6, DPF1, DPH6, DPP6, DRAM1, DRC1, DRC2, DRD5, DRP2, DSEL, DSG2, DST, DSTYK, DTHD1, DTL, DTX1, DUS4L, DUSP1, DUSP16, DUSP6, DYNLRB2, DYNLT5, E2F5, ECHDC3, ECM2, ECRG4, ECSCR, EDN1, EEF1A2, EEIG2, EFCAB14, EFCAB3, EFEMP1, EFHC2, EFHD2, EFNA3, EFNA4, EFNA5, EGFL6, EGR1, EGR4, EHD1, EHD3, EHF, EIF2A, EIF2S3, EIF4E3, ELAPOR1, ELAVL2, ELAVL4, ELF3, ELF5, ELK3, ELL2, ELMOD1, ELOVL4, EMC8, EML5, EMP1, EMP3, ENC1, ENG, ENO1, ENO2, ENPP5, ENPP6, ENTPD3, ENTPD5, ENTREP2, EPB41, EPB41L4B, EPCIP, EPHA1, EPHA3, EPHA4, EPHA5, EPHA6, EPHA7, EPHA8, EPHB6, EPHX4, EPSTI1, EPYC, ERBB2, ERBB4, ERC1, ERC2, EREG, ERF, ERG28, ERICH3, ERLIN1, ERMAP, ESRRG, ESYT2, ETNK1, ETV1, EVC2, EVI2B, EXOC5, EXOC7, EXOSC7, EXPH5, EXTL1, EYA4, EZR, F2RL1, F2RL3, F5, F9, FABP2, FABP3, FAHD2A, FAHD2B, FAM110B, FAM13A, FAM149B1, FAM153A, FAM163A, FAM163B, FAM171A2, FAM194C, FAM20C, FAM216B, FAM234B, FAM81B, FAM9A, FANCA, FANCD2, FAR2, FARP2, FARSB, FAT1, FAT3, FAXC, FBLIM1, FBLL1, FBLN1, FBXL16, FBXO16, FBXO21, FBXO32, FBXO36, FBXO41, FBXW7, FCGR1A, FCGR2A, FCGR2B, FCGR2C, FCN2, FCN3, FCRLB, FERMT1, FFAR2, FGF12, FGF13, FGF14, FGF20, FGF9, FGFR2, FGG, FGL2, FHIP2A, FILIP1L, FIP1L1, FJX1, FKBP5, FLAD1, FLNC, FLRT2, FLRT3, FLT1, FMN1, FMNL3, FMO1, FMO5, FN1, FNDC5, FOLH1, FOLR2, FOS, FOSL1, FOSL2, FOXC1, FOXH1, FOXJ1, FOXO4, FOXP2, FPR1, FPR2, FRAS1, FREM1, FRMD3, FRMD4B, FRMPD4, FRRS1L, FSTL1, FSTL4, FTH1, FXYD2, FXYD7, FYB2, FZD7, G0S2, G3BP2, GABBR2, GABRA1, GABRA2, GABRA3, GABRA4, GABRA5, GABRB2, GABRB3, GABRD, GABRG1, GABRG2, GABRG3, GAD1, GAD2, GAGE10, GAGE12C, GAGE12D, GAGE12E, GAGE12F, GAGE12G, GAGE12H, GAGE12J, GAGE13, GAGE2A, GAGE2C, GAGE2E, GAGE6, GAGE8, GALK1, GALNT15, GALNT17, GALNT9, GALR2, GAP43, GARIN1B, GARIN4, GAS2L3, GATA3, GATA4, GBP1, GBP2, GBP3, GBP6, GC, GCAT, GCH1, GCK, GCLC, GCNT4, GDA, GDAP1, GDAP1L1, GEM, GFM2, GFRA2, GHITM, GIMAP1, GIMAP2, GIT2, GJA1, GJA9, GJB6, GLE1, GLIPR1, GLIS3, GLRA2, GLRA3, GLRB, GLRX, GLS2, GLT1D1, GLUL, GMPR, GNA14, GNAO1, GNB5, GNG13, GNG2, GNG3, GNGT1, GNLY, GOLGA8A, GOLGA8B, GOLIM4, GOT1, GP1BB, GPATCH2L, GPC4, GPD2, GPI, GPNMB, GPR107, GPR12, GPR158, GPR162, GPR17, GPR183, GPR22, GPR26, GPR39, GPR4, GPR55, GPR63, GPR83, GPR84, GPR85, GPRASP1, GPRC5A, GPRC5C, GPX5, GRAMD1B, GRAP, GREM2, GRIA1, GRIA2, GRIK1, GRIK2, GRIK3, GRIN1, GRIN2A, GRIN2B, GRIN3A, GRIPAP1, GRK2, GRK3, GRM1, GRM2, GRM5, GRM7, GRPEL2, GSTM5, GSTT1, GTF2A1L, GTSE1, GUCA2B, GUCY1A2, GUCY1B1, GYG2, H2AC14, H2AJ, H2BC5, H3C11, H4C1, H4C8, HACD3, HADH, HAMP, HAPLN4, HCN1, HDAC10, HDAC4, HDC, HDGFL3, HDLBP, HEATR1, HECW1, HELZ2, HEMK1, HEY2, HGD, HHLA2, HIGD1B, HILPDA, HJURP, HJV, HK2, HKDC1, HLA-C, HLA-DMA, HLA-DMB, HLA-DPA1, HLA-DPB1, HLA-DQA1, HLA-DQB1, HLA-DRA, HLA-DRB1, HLA-DRB3, HLA-DRB4, HLA-DRB5, HLF, HMGA2, HMGCLL1, HMOX1, HNMT, HNRNPD, HOATZ, HOMER1, HOOK1, HOPX, HOXB1, HOXB9, HP, HPCA, HPCAL4, HPF1, HPGD, HPR, HPSE2, HRH3, HS3ST2, HS3ST3A1, HS6ST3, HSD17B1, HSF1, HSP90AB1, HSPA13, HSPA1A, HSPA1B, HSPA1L, HSPA4L, HSPA6, HSPA8, HSPB1, HSPB2, HSPB3, HTR1A, HTR1E, HTR2A, HTR2C, HTR3B, HTR5A, HUS1, HYDIN, IBA57, IBSP, ICA1, ICAM5, ID3, ID4, IDH3A, IFFO2, IFI30, IFIH1, IFITM10, IFNA8, IFNLR1, IFT140, IGDCC4, IGFBP1, IGFBP7, IGLON5, IGSF1, IGSF21, IGSF3, IGSF9B, IKBIP, IL12RB2, IL17RA, IL18R1, IL18RAP, IL1R2, IL27RA, IL33R, IL34, IL4, IL4R, IL6, IL9R, INA, INCENP, INHBA, INHBB, INO80E, INPP5J, INS-IGF2, INSYN1, IPCEF1, IPO11, IQCF1, IQCK, IQGAP2, IQSEC2, IQSEC3, IRAK3, IRF7, IRS1, ISM1, ITFG1, ITGA2, ITGA5, ITGA6, ITGAX, ITGB1, ITGB3, ITGB4, ITGB5, ITLN1, ITPK1, ITPKA, ITPR1, ITPRIP, JAG1, JAKMIP1, JCHAIN, JPH3, JPH4, KALRN, KANK2, KANK3, KANK4, KCNA1, KCNA2, KCNA4, KCNAB1, KCNAB2, KCNB1, KCNB2, KCNC1, KCNC2, KCND2, KCNE4, KCNG3, KCNH1, KCNH3, KCNH5, KCNH7, KCNIP1, KCNIP2, KCNIP4, KCNJ14, KCNJ15, KCNJ3, KCNJ6, KCNK2, KCNK3, KCNK9, KCNN1, KCNQ2, KCNQ3, KCNQ5, KCNS1, KCNS2, KCNT1, KCNU1, KCNV1, KCTD11, KCTD16, KDM4C, KDM8, KHDRBS2, KIAA0319, KIAA0513, KIAA1210, KIAA1549L, KIF1C, KIF3C, KIF5A, KIFC2, KIFC3, KIR2DL4, KLF14, KLF2, KLF4, KLHL27, KLHL6, KLHL7, KLK2, KLK7, KLRB1, KLRD1, KMO, KRT13, KRT222, KRT7, KRTAP5-2, KSR2, KYNU, L1CAM, LAMB1, LAMC3, LAMP5, LAPTM4B, LCAT, LCE2B, LCN10, LCP2, LDB2, LDHA, LDLRAP1, LEPR, LEPROT, LGSN, LHCGR, LHFPL4, LHFPL5, LHX9, LIF, LILRA4, LILRA5, LILRA6, LILRB3, LIMD1, LIMK1, LIN7A, LIN7C, LIN9, LINGO1, LINGO2, LIPG, LMLN, LMNA, LMO4, LMO7, LMOD1, LNX1, LONRF2, LONRF3, LOX, LPAR3, LPAR4, LPAR5, LPCAT4, LRAT, LRATD2, LRFN2, LRFN5, LRG1, LRIT1, LRIT3, LRP1B, LRP2, LRRC25, LRRC32, LRRC39, LRRC4, LRRC55, LRRC7, LRRC9, LRRFIP1, LRRIQ1, LRRN2, LRRN3, LRRN4, LRRTM1, LRRTM4, LRTM2, LSMEM1, LST1, LTB4R, LTBP1, LTF, LTK, LY6E, LY86, LYG1, LYPLAL1, LYRM9, MAGEE1, MAGI1, MAGIX, MAL2, MALT1, MAP1LC3B2, MAP2, MAP3K19, MAP3K9, MAP7D2, MAPK8IP2, MAPK8IP3, MAPRE3, MARF1, MAS1, MASP1, MAST1, MAT2B, MATN1, MATN2, MATR3, MBNL1, MBNL2, MBOAT1, MBOAT7, MBP, MC4R, MCEMP1, MCF2, MCHR2, MCM5, MCOLN3, MCTP1, MDGA2, MDH1, MDH1B, MDM2, MECOM, MEDAG, MEF2C, MEOX2, MERTK, MEST, MET, METTL6, METTL8, MFAP3, MFRP, MGAT5B, MGP, MIA2, MICAL2, MIDN, MLIP, MLKL, MLLT11, MMAA, MME, MMP1, MMP17, MMP24, MMP3, MNS1, MOAP1, MOBP, MON2, MORN1, MOV10L1, MOXD1, MPEG1, MPP7, MPPED1, MPV17, MPZL2, MRAP2, MRLN, MRNIP, MRO, MRPS12, MRPS6, MRS2, MS4A2, MS4A3, MS4A6A, MS4A6E, MSANTD3-TMEFF1, MSI2, MSR1, MSX1, MT1A, MT1X, MT2A, MTAP, MTIF3, MTMR3, MTUS2, MUC1, MUC15, MUC2, MUC20, MUC3A, MVB12A, MXD1, MXD4, MYC, MYCBP, MYCN, MYEOV, MYH1, MYH10, MYH4, MYH7B, MYH8, MYL11, MYL9, MYO1B, MYOC, MYOF, MYOM1, MYOZ3, MYRF, MYT1L, N4BP2L1, NAA30, NAALAD2, NADSYN1, NAGLU, NAGS, NAIP, NAMPT, NAP1L2, NAP1L5, NAPB, NAT2, NCALD, NCAPH2, NCDN, NCEH1, NCKAP1L, NCR3LG1, NCS1, NDNF, NDRG2, NDRG4, NDST3, NDUFAF7, NEB, NECAB1, NECAB2, NECAP1, NEFH, NEFL, NEFM, NEGR1, NELL1, NELL2, NETO1, NETO2, NEU3, NEURL1, NEUROD1, NEUROD6, NEXMIF, NF1, NFIL3, NFYA, NGEF, NHLH1, NIPAL2, NIT1, NKTR, NKX3-1, NLRC3, NLRP3, NMNAT2, NNMT, NNT, NOL4, NOVA2, NPAT, NPIPA5, NPIPB11, NPIPB3, NPIPB4, NPIPB5, NPM2, NPNT, NPR3, NPTX1, NPTX2, NPTXR, NPY, NPY1R, NPY2R, NPY5R, NR4A1, NR4A2, NR5A2, NR6A1, NRAS, NREP, NRG1, NRGN, NRIP2, NRIP3, NRN1, NRP1, NRSN1, NRSN2, NRXN1, NSD3, NSF, NSG1, NSG2, NT5DC3, NTNG1, NUDC, NUDT11, NUDT21, NUP58, NUP62CL, NUP93, NUP98, NUPR1, NWD1, NWD2, NXPH2, NYAP2, OARD1, OCIAD2, ODAM, OGDHL, OGFOD3, OGN, OGT, OLAH, OLFM1, OLFM3, OLR1, ONECUT1, OPCML, OPLAH, OPRK1, OR10A3, OR10A4, OR14I1, OR1F1, OR2M2, OR2M3, OR2M5, OR2M7, OR51E2, OR7A5, OR7C1, OSBPL10, OSMR, OVOL2, OXCT1, OXR1, OXTR, P2RX5, P2RY10, P2RY12, P2RY14, P2RY2, P3H2, PABIR3, PABPC1L, PABPC1L2A, PABPC1L2B, PACRGL, PACSIN1, PADI4, PAFAH1B1, PAK1, PAK3, PAK5, PAK6, PALS1, PANX2, PAPLN, PAPPA, PAQR6, PARD6B, PARM1, PARPBP, PARVG, PAX3, PAX8, PBXIP1, PCDH11X, PCDH11Y, PCDH19, PCDH20, PCDH7, PCDH8, PCDHGA8, PCED1B, PCK1, PCLO, PCP4, PCP4L1, PCSK1, PCSK1N, PCSK2, PDC, PDCD6, PDE10A, PDE12, PDE1A, PDE1B, PDE2A, PDE4A, PDE4D, PDE9A, PDIA2, PDK4, PDLIM3, PDP1, PDZD4, PER1, PGK1, PGM2L1, PGR, PHACTR1, PHF12, PHF14, PHF20, PHF24, PHIP, PHYHD1, PHYHIP, PI16, PIANP, PIAS2, PID1, PIGO, PIGX, PIGZ, PIK3C3, PIK3R4, PIRT, PITPNM1, PITPNM2, PITPNM3, PKNOX2, PLA2G2A, PLA2R1, PLCB1, PLCE1, PLCH1, PLCL2, PLEK, PLEKHG1, PLEKHG3, PLIN2, PLK2, PLN, PLOD2, PLPPR4, PLPPR5, PLXNA4, PMFBP1, PNLDC1, PNMA2, PNMA3, PNMA6A, PNMA8A, PNOC, PNP, PODXL, POLB, POLG, POLR3A, POLR3F, POSTN, POT1, POU2AF2, POU4F3, POU6F2, PPBP, PPEF2, PPFIA3, PPFIA4, PPIC, PPID, PPL, PPM1E, PPP1R12B, PPP1R14A, PPP1R15A, PPP1R17, PPP1R42, PPP3CA, PPP3R1, PRAMEF10, PREPL, PRH1, PRICKLE1, PRKAR1B, PRKCB, PRKCE, PRKCG, PRKD3, PRKG1, PRKG2, PRLH, PRMT8, PRND, PRNP, PRODH, PRPF38B, PRR4, PRRG3, PRSS35, PSD, PSD3, PSD4, PSMB1, PSPH, PTAFR, PTCHD4, PTGFR, PTGR1, PTGR3, PTK2B, PTK6, PTN, PTP4A1, PTPN1, PTPN13, PTPN21, PTPN3, PTPN4, PTPN5, PTPRK, PTPRN, PTPRN2, PTPRO, PTPRR, PTPRT, PTX3, PVALB, PYCARD, PYCR2, QKI, QPCT, R3HCC1L, R3HDM1, RAB11FIP1, RAB15, RAB1A, RAB27B, RAB37, RAB38, RAB3A, RAB3B, RAB3C, RAB5A, RAB6B, RAB7A, RAB8B, RABGAP1L, RAC1, RAD21L1, RAD51AP1, RAD51B, RAD51D, RAD52, RALYL, RANBP17, RANBP3L, RAP1GAP, RAP1GAP2, RAPGEF4, RAPGEF6, RAPGEFL1, RARRES1, RASD2, RASGRP1, RASGRP3, RASL10B, RASL11B, RASSF1, RASSF8, RASSF9, RBFOX1, RBFOX2, RBFOX3, RBL1, RBM3, RBM47, RBM48, RBP3, RBP4, RCAN2, RCAN3, RD3, RECK, REEP1, REEP2, RERG, RFK, RFPL1, RFX4, RFXAP, RGS1, RGS12, RGS22, RGS4, RGS5, RGS6, RGS7, RGS7BP, RGS8, RHEB, RHEX, RHOBTB3, RIMBP2, RIMKLA, RIMS1, RIMS2, RIMS3, RIMS4, RIN3, RINL, RIPOR2, RIT2, RLIG1, RLIM, RLN1, RMDN2, RNASE1, RNASE6, RNASE7, RND1, RND2, RND3, RNF122, RNF152, RNF208, RNF24, ROBO2, ROPN1L, ROR2, RORA, RORB, RORC, ROS1, RPE, RPE65, RPH3A, RPL10A, RPL21, RPL27A, RPS4Y1, RPS6KA6, RRAD, RSPH4A, RSPO2, RSPO3, RTKN, RTN3, RTN4RL1, RTN4RL2, RUNDC3A, RUNDC3B, RUNX1, RUNX3, RXFP1, RYR2, S100A10, S100A6, S100A8, SAGE1, SAMD4A, SAMD9, SAR1A, SARDH, SCAMP1, SCAMP4, SCAMP5, SCD, SCD5, SCG3, SCG5, SCGB2A1, SCIN, SCN1A, SCN2A, SCN2B, SCN3A, SCN3B, SCN4B, SCN8A, SCNN1G, SCOC, SCRT1, SCUBE3, SEC22C, SEC24A, SEC31B, SEL1L3, SELE, SELENOP, SELENOT, SEMA3E, SEMA4A, SEMA6B, SEMA6D, SERPINA1, SERPINA3, SERPINB13, SERPINB3, SERPINB8, SERPINE1, SERPINH1, SERPINI1, SERPINI2, SERTM1, SEZ6L, SEZ6L2, SF3A2, SFRP1, SFRP2, SFRP4, SFTPB, SGCD, SGK1, SGTB, SH3GL2, SH3RF2, SH3TC2, SHANK1, SHC1, SHC3, SHISA6, SHISA9, SHISAL1, SHKBP1, SHLD1, SI, SIAH3, SIDT1, SIGLEC10, SIGLEC5, SIGLEC9, SIK1, SIK3, SIM1, SIRAL2, SIX3, SLAMF8, SLC11A1, SLC12A1, SLC12A5, SLC12A6, SLC14A1, SLC14A2, SLC16A10, SLC16A14, SLC16A3, SLC16A5, SLC16A6, SLC16A9, SLC17A6, SLC17A7, SLC17A8, SLC1A1, SLC1A2, SLC22A11, SLC22A2, SLC22A23, SLC25A12, SLC25A22, SLC25A42, SLC26A2, SLC26A7, SLC26A8, SLC27A6, SLC29A4, SLC2A13, SLC2A3, SLC30A3, SLC32A1, SLC35F1, SLC38A4, SLC39A10, SLC39A12, SLC40A1, SLC43A2, SLC44A5, SLC45A4, SLC47A1, SLC47A2, SLC4A10, SLC4A3, SLC4A5, SLC4A7, SLC4A8, SLC52A3, SLC5A11, SLC5A3, SLC5A5, SLC5A6, SLC60A1, SLC6A11, SLC6A15, SLC6A17, SLC6A7, SLC7A1, SLC7A14, SLC7A2, SLC7A8, SLC7A9, SLC8A1, SLC8A2, SLC9A7, SLC9B2, SLC9C2, SLCO1C1, SLCO4A1, SLF1, SLFN12, SLIT1, SLIT3, SLITRK3, SLITRK4, SLPI, SMAD6, SMAP1, SMARCA1, SMARCA4, SMC4, SMCO4, SMG6, SMIM10L2B, SMIM24, SMIM31, SMIM43, SMPD3, SMTNL2, SNAI1, SNAP25, SNAP91, SNCB, SNCG, SNORC, SNRPN, SNTB1, SNTG1, SNX1, SNX10, SNX24, SNX32, SOCS3, SOD2, SOHLH2, SORBS2, SORCS1, SORCS3, SORT1, SOX6, SP100, SP110, SP140L, SP3, SP8, SPACDR, SPAG11A, SPAG11B, SPAG16, SPAG17, SPAG6, SPAG8, SPARC, SPATA13, SPATA17, SPATA18, SPATA31C2, SPATA31F1, SPATA33, SPEF2, SPHK1, SPHKAP, SPINK8, SPOCK2, SPP1, SPPL2A, SPRED2, SPRING1, SPRR1B, SPRY4, SPTBN2, SPTSSB, SRD5A1, SRPX, SRPX2, SRRM4, SRRM5, SRSF5, SSH3, SSPN, SST, SSTR1, SSTR2, SSX1, ST18, ST3GAL1, ST3GAL3, ST3GAL6, ST6GAL2, ST6GALNAC2, ST6GALNAC5, ST8SIA3, ST8SIA4, ST8SIA5, STAC2, STAM2, STAMBPL1, STARD5, STAT4, STAU2, STC1, STC2, STEAP2, STIP1, STK3, STK32C, STK4, STMN2, STMN3, STON1, STON1-GTF2A1L, STS, STUM, STX11, STX1A, STX1B, STXBP1, STXBP5L, SULT1B1, SULT2A1, SULT4A1, SUSD4, SV2A, SV2B, SV2C, SVOP, SYBU, SYN1, SYN2, SYN3, SYNGR1, SYNGR3, SYNJ1, SYNJ2, SYNPR, SYP, SYT1, SYT12, SYT13, SYT16, SYT2, SYT3, SYT4, SYT5, SYT7, SYTL4, TAAR9, TAC1, TACC1, TAF1A, TAF9B, TAFA1, TAFA2, TAGLN, TAGLN3, TAS2R16, TAS2R41, TASP1, TBC1D22B, TBC1D3, TBC1D30, TBC1D3C, TBC1D3E, TBC1D3F, TBC1D3G, TBC1D3H, TBC1D3I, TBC1D3K, TBC1D3L, TBC1D9, TBKBP1, TBL1X, TBR1, TBX2, TBX5, TBXA2R, TBXAS1, TCF21, TCL1B, TDRD9, TEAD3, TEKT1, TENM1, TENM2, TENT5A, TERB1, TERB2, TESPA1, TEX15, TEX55, TEX9, TFDP3, TFEB, TFPI2, TG, TGFB1I1, TGFBR3, TGIF1, TGM2, THBS1, THNSL1, THRB, THSD4, THY1, TIMM23, TIMM23B, TIMP1, TIMP4, TIRAP, TJP2, TLCD3B, TLL2, TLR7, TLR8, TMC5, TMCC3, TMCO5A, TMED2, TMEFF1, TMEM106A, TMEM127, TMEM130, TMEM132D, TMEM14B, TMEM158, TMEM165, TMEM176B, TMEM230, TMEM239, TMEM245, TMEM259, TMEM35A, TMEM47, TMEM59L, TMEM63C, TMEM64, TMEM67, TMEM86A, TMPRSS3, TMPRSS5, TNC, TNFAIP3, TNFAIP6, TNFRSF10B, TNFRSF10D, TNFRSF11B, TNFRSF25, TNMD, TNRC6C, TNXB, TOB1, TOB2, TOMM22, TOP3B, TOX, TOX2, TOX3, TP53INP2, TPX2, TRAF6, TRAF7, TRANK1, TRAT1, TRDN, TRHDE, TRIM11, TRIM27, TRIM29, TRIM36, TRIM38, TRIM42, TRIP10, TRMO, TRMT2B, TRNAU1AP, TRPC4, TRPC5, TRPC6, TRPM3, TRPM4, TSPAN13, TSPAN15, TSPAN2, TSPAN6, TSPAN7, TSPAN8, TSPYL1, TTC12, TTK, TTLL11, TTLL4, TTR, TUBA4A, TUBA8, TUBAL3, TUBB2A, TUSC3, TXLNA, TYRP1, UACA, UBASH3B, UBE3B, UCHL1, UFL1, UFSP2, UMOD, UMPS, UNC13A, UNC13C, UNC5A, UNC5D, UNC79, UNC80, UNC93A, UPB1, USP9Y, UTS2, VAMP1, VAT1L, VAV1, VAV3, VCAM1, VDR, VEGFC, VIM, VIPR1, VIPR2, VPS50, VSIR, VSNL1, VSTM2A, VSTM2L, VWA3B, VWC2L, VWF, VXN, WDHD1, WDR1, WDR26, WDR38, WDR49, WDR55, WFDC3, WFDC8, WFIKKN2, WHR1, WIF1, WNT10B, WNT16, WNT2B, WNT5A, WNT7A, WNT9A, WSCD1, WSCD2, WWC1, WWTR1, XKR4, XYLT1, XYLT2, YAP1, YBX3, YIPF2, YJU2, YKT6, YPEL1, YTHDC1, YTHDF3, YWHAH, ZBTB16, ZBTB7A, ZBTB7C, ZC3H15, ZCCHC12, ZDHHC17, ZDHHC22, ZDHHC23, ZFAND2A, ZFP42, ZFPL1, ZFTRAF1, ZMAT4, ZMYM2, ZMYM5, ZMYND10, ZNF155, ZNF230, ZNF273, ZNF346, ZNF384, ZNF385B, ZNF385D, ZNF467, ZNF479, ZNF501, ZNF569, ZNF653, ZNF713, ZNF718, ZNF761, ZNF765, ZNF770, ZNF780A, ZNF780B, ZNF804A, ZNF804B, ZNF850, ZNF852, ZNF880, ZRANB2, ZSCAN4, ZSWIM4
